Paper: PMC9161737
Gene lists read by software from the paper's tables and supplementary files (Rummagene). Names were converted to human gene symbols, whatever the organism studied; row order is not kept.

Column: fonc-12-899156.nxml--Gene
Caption: prognosis of colon cancer patients (Figures 3B, C); we obtained nine key prognostic genes (**Table 2**)  Nine key prognostic genesCCL22FABP4ARL4CSERPING1SRPXPCOLCE2HOXC8CD72IGLON5
Genes (9): ARL4C FABP4 HOXC8 PCOLCE2 IGLON5 SRPX CCL22 CD72 SERPING1
